Paper: PMC10215577
Source: Rummagene, which extracts columns of genes from supplementary tables. Genes are given as human symbols even where the study used another organism, and not in the table's order.

Column: biology-12-00703.nxml--Gene
Caption: fulfill biological functions that could be described as basic and convenient, as summarized in **Table 1**  Description of the biological function of the genes most repeated across all the different classes of organisms in the 54,541 results found in the systematic reviewSelDSelBSEPSECSSELENOOSECISBP2LSELENOFSELENOSSEPHS1EEFSECSELENOKSCLYSELENOTSECISBP2SELENOISELENONmnmHSELENOMSELENOPSELENOH
Genes (16): EEFSEC, SCLY, SECISBP2, SECISBP2L, SELENOF, SELENOH, SELENOI, SELENOK, SELENOM, SELENON, SELENOO, SELENOP, SELENOS, SELENOT, SEPHS1, SEPSECS
